Paper: PMC11480443
Source: Rummagene, which extracts columns of genes from supplementary tables. Genes are given as human symbols even where the study used another organism, and not in the table's order.

Column: 44318_2024_210_MOESM2_ESM.xlsx-Table_EV2-TARGET
Genes (29): BMI1, CHD1, CLOCK, COPS2, CREB1, CTBP1, CTCF, E2F8, E4F1, FOS, FOXA1, GATAD2B, H2AZ1, H3-3A, HCFC1, MBD2, MTA2, MTA3, NBN, NFRKB, POLR2A, RAD51, RCOR1, SIN3A, SMARCA5, SMARCE1, SP1, SUZ12, ZBTB1

Column: 44318_2024_210_MOESM4_ESM.pdf-6-Unnamed_11
Genes (10): BMI1, CTBP1, MBD2, MTA2, MTA3, RCOR1, SIN3A, SMARCA5, SMARCE1, SUZ12

Column: 44318_2024_210_MOESM4_ESM.pdf-6-Unnamed_12
Genes (25): BMI1, CHD1, CLOCK, CREB1, CTBP1, CTCF, E2F8, E4F1, FOS, FOXA1, GATA3, GATAD2B, HCFC1, JUN, MBD2, MTA2, MTA3, PAX8, POLR2A, RCOR1, SIN3A, SMARCA5, SMARCE1, SP1, SUZ12
